Paper: PMC9113444
Source: Rummagene, which extracts columns of genes from supplementary tables. Genes are given as human symbols even where the study used another organism, and not in the table's order.

Column: bvac063.nxml--Unnamed_0
Caption: described [94]. Primer sequences were designed using NCBI Primer-Blast [97] and are listed in **Table 4**  Marmoset specific primer sequences employed for the behaviorally related gene expression using NCBI Primer-Blast [97]. TATA-binding protein (TBP) gene expression was used as the housekeeping gene for correction of all other relative gene expressionDRD1DRD2DRD4HTR1AHTR1BHTR2AHTR2BHTR2CHTR5AOXTOXTRTBP
Genes (12): DRD1, DRD2, DRD4, HTR1A, HTR1B, HTR2A, HTR2B, HTR2C, HTR5A, OXT, OXTR, TBP
